Paper: PMC11585558 (part 1 of 7)
Gene lists read by software from the paper's tables and supplementary files (Rummagene). Names were converted to human gene symbols, whatever the organism studied; row order is not kept.

Column: 41467_2024_54547_MOESM8_ESM.xlsx-TP53_vs_WT_DEG_FFPE-gene_name
Genes (1575): AAAS, AARS1, AASS, ABCA1, ABCA2, ABCA3, ABCB7, ABCC8, ABCF1, ACACA, ACAD9, ACADM, ACADVL, ACBD5, ACBD6, ACIN1, ACLY, ACO2, ACTA2, ACTB, ACTG1, ACTN4, ACTR2, ADAM22, ADAM23, ADAM9, ADAR, ADCY8, ADGRB3, ADGRD2, ADGRG1, ADGRV1, ADK, ADNP, ADPRHL1, AEBP1, AFDN, AGAP1, AGAP2, AGAP6, AGT, AGTPBP1, AHNAK, AHNAK2, AHSA1, AK2, AKAP6, AKAP8L, AKAP9, AKR1B1, AKR7A2, AKT3, ALDH18A1, ALDH1A3, ALDOA, ALMS1, ALS2, AMY2B, ANGPTL2, ANK2, ANK3, ANKRD10, ANKRD11, ANKRD17, ANKRD26, ANKRD36, ANKRD36B, ANKRD36C, ANP32A, ANP32B, ANP32E, ANTXR1, ANXA5, ANXA6, AP2B1, AP2M1, APBA2, APBB1, APC, APEX1, APLP1, APLP2, APOE, APP, ARGLU1, ARHGAP12, ARHGAP21, ARHGAP5, ARHGDIA, ARHGEF7, ARID1A, ARL8A, ARPC1A, ARPC3, ARRB2, ASH1L, ASIC1, ASNS, ASPM, ASS1, ASXL1, ATF4, ATIC, ATM, ATN1, ATP13A2, ATP1A1, ATP1A3, ATP1B1, ATP1B2, ATP1B3, ATP2A2, ATP2A3, ATP2B1, ATP2B2, ATP2B4, ATP2C1, ATP5F1A, ATP5F1B, ATP5F1C, ATP5F1E, ATP5ME, ATP5MG, ATP5MK, ATP5PO, ATP6AP2, ATP6V1A, ATP8A1, ATP9A, ATRX, ATXN10, ATXN2L, AUTS2, B2M, B4GALNT4, BAG3, BAG6, BANF1, BARHL1, BARHL2, BASP1, BAZ1A, BAZ1B, BAZ2B, BBS9, BCHE, BCOR, BDP1, BEX1, BEX2, BEX3, BIN1, BIRC6, BLTP1, BLTP2, BLVRA, BMP5, BNC1, BOC, BPTF, BRD2, BRSK1, BTAF1, BTF3, BUB1B, C1S, C2CD5, CA11, CA4, CABIN1, CACNA1A, CACNA1B, CACNA1D, CACNA1H, CACNA2D1, CACNA2D2, CACNA2D3, CADM1, CALD1, CALM1, CALM2, CALM3, CALR, CANX, CAP1, CAPRIN1, CAPZB, CARMIL1, CASC3, CASD1, CASK, CAT, CBLN1, CCAR1, CCDC112, CCDC167, CCDC88A, CCNB1, CCNI, CCNL2, CCSER1, CCSER2, CCT2, CCT3, CCT4, CCT5, CCT6A, CCT7, CCT8, CD63, CD99, CDC34, CDC37, CDC73, CDH15, CDH2, CDH23, CDHR1, CDK2AP1, CDK4, CDK5RAP2, CDK5RAP3, CDKAL1, CDKL5, CENPF, CENPU, CENPV, CEP152, CEP162, CEP170, CERKL, CFAP126, CFL2, CHCHD2, CHD3, CHD4, CHD6, CHD7, CHD8, CHGA, CHGB, CHMP4B, CHMP5, CHSY1, CIAO2B, CIC, CIRBP, CITED2, CKAP5, CKB, CKS2, CLASP1, CLASP2, CLDN1, CLEC18B, CLIP2, CLIP3, CLK1, CLSTN1, CLTC, CMIP, CNBP, CNN3, CNOT1, CNTNAP5, COG4, COL11A1, COL21A1, COL25A1, COL4A5, COL5A2, COL6A1, COL6A2, COL6A3, COL7A1, COPA, COPG1, COPS3, COQ8A, CORO2B, COX5A, COX5B, COX6B1, COX7A2, COX7C, COX8A, COXFA4, CPAP, CPE, CPNE1, CRABP1, CREBBP, CRIP2, CRLF1, CRMP1, CRPPA, CRYAB, CRYBG3, CSDE1, CSE1L, CSMD1, CSNK1A1, CSNK1E, CTNNB1, CTNND2, CTNS, CTSL, CWF19L2, CXCR4, CYFIP1, CYP2D6, DAAM1, DACH1, DAGLA, DARS1, DBI, DBN1, DCAF17, DCC, DCDC1, DCHS1, DCLK2, DCTN1, DCTN2, DCUN1D5, DDAH2, DDB2, DDOST, DDX1, DDX17, DDX3X, DDX3Y, DDX5, DEK, DES, DGUOK, DHX15, DHX9, DICER1, DIP2B, DISP3, DKC1, DLL3, DMTF1, DNAJA1, DNAJB1, DNAJC6, DNAJC8, DNM1, DNM1L, DNMT1, DNTT, DOCK4, DPM1, DPYD, DPYSL2, DPYSL3, DRD2, DROSHA, DSCAM, DST, DVL3, DYNC1H1, DYNC1I2, DYNC2H1, DYNC2I1, DYNLL1, EBF3, ECE1, ECPAS, EDF1, EEF1A1, EEF1A2, EEF1B2, EEF2, EFHC1, EGR1, EIF2A, EIF2S2, EIF2S3, EIF3A, EIF3D, EIF3E, EIF3H, EIF3I, EIF3K, EIF3L, EIF4A2, EIF4B, EIF4G1, EIF4G2, EIF4G3, EIF5A, ELAVL2, ELMO2, ELN, ELOB, ELP1, ELP2, EMD, ENO1, ENO2, ENTPD2, EP300, EP400, EPB41, EPB41L1, EPB41L4A, EPC2, EPRS1, ERH, ESF1, ESRRB, ETFA, ETV1, EXOC2, EXOC3L1, EYA1, EYA2, EZH2, EZR, FAAH, FABP3, FAM120B, FAM161A, FAM50A, FAM90A1, FAM90A20, FANCG, FANCI, FANCL, FAP, FARSB, FASN, FAT1, FAT2, FAT4, FAU, FBL, FBLN1, FBXO11, FH, FHL1, FIG4, FKBP3, FKBP4, FKBP8, FLG, FLNA, FLNB, FLNC, FLOT1, FMNL2, FMR1, FNBP1L, FNBP4, FOXG1, FOXJ3, FOXS1, FRG1, FRYL, FSCN1, FSTL4, FTH1, FTL, FUBP1, FUS, GAB1, GABBR1, GABRD, GADD45GIP1, GAGE10, GANAB, GAP43, GAPDH, GASK1B, GBA2, GBP1, GCGR, GDAP1, GDI1, GDI2, GHITM, GLG1, GLI2, GLMN, GLO1, GLUD1, GLUL, GNAS, GNB1, GNB2, GNL3, GNL3L, GNPAT, GOLGA6L7, GOLGA8H, GOLGA8K, GOLGB1, GOLIM4, GOLM1, GON4L, GPHN, GPI, GPM6A, GPR158, GRIA2, GRIA4, GRIK2, GRIN1, GRIN2A, GRN, GSE1, GSR, GSTP1, GTF2I, GTPBP6, H1-0, H1-2, H1-3, H1-4, H1-5, H2AC11, H2AC12, H2AC13, H2AC14, H2AC15, H2AC16, H2AC20, H2AC21, H2AC25, H2AC4, H2AC6, H2AC8, H2BC11, H2BC12, H2BC13, H2BC14, H2BC15, H2BC17, H2BC18, H2BC21, H2BC26, H2BC3, H2BC5, H2BC9, H3C1, H3C10, H3C11, H3C12, H3C13, H3C2, H3C3, H3C4, H3C6, H3C7, H3C8, H4C1, H4C13, H4C2, H4C3, H4C4, H4C5, H4C6, H4C8, H4C9, HADHA, HADHB, HAX1, HBA1, HBA2, HBB, HDGF, HDGFL3, HDLBP, HECTD1, HECTD4, HERC1, HERC2, HES6, HHIP, HIF1A, HINT1, HIVEP2, HK1, HLA-A, HLA-B, HLA-C, HLA-DRB5, HLA-E, HLTF, HMGA1, HMGB2, HMGCS1, HMGN1, HMGN2, HMGN3, HMOX1, HNRNPA0, HNRNPA1, HNRNPA2B1, HNRNPA3, HNRNPAB, HNRNPC, HNRNPD, HNRNPDL, HNRNPH1, HNRNPH3, HNRNPK, HNRNPM, HNRNPR, HNRNPU, HNRNPUL1, HOXA10, HOXA2, HOXA5, HOXA6, HP1BP3, HRNR, HSD11B2, HSD17B10, HSD17B11, HSF4, HSP90AA1, HSP90AB1, HSP90B1, HSPA1A, HSPA1B, HSPA4, HSPA5, HSPA8, HSPA9, HSPB1, HSPD1, HSPH1, HTATSF1, HUWE1, IARS1, IDH2, IDH3B, IDUA, IFITM3, IFNGR2, IGFBPL1, IK, IL3RA, ILF2, ILF3, IMPDH1, IMPDH2, INCENP, INSM1, IPO5, IPO7, ITCH, ITGA6, ITGA7, ITGB1, ITGBL1, ITIH1, ITM2B, ITPR3, IVNS1ABP, IWS1, JMJD1C, JPT1, JUN, JUND, KALRN, KARS1, KAT6B, KCNB2, KCNH7, KCNH8, KCNK1, KCNQ2, KCNQ3, KCTD3, KDM1A, KDM5A, KDM5C, KDM6A, KDM6B, KHDRBS1, KHSRP, KIDINS220, KIF1A, KIF1B, KIF21A, KIF21B, KIF26A, KIF2A, KIF4A, KIF5A, KIF5B, KIF5C, KLF6, KLHDC3, KLHDC8A, KMT2A, KMT2C, KMT2D, KMT2E, KPNA2, KPNB1, KRIT1, KRT14, KRT17, KRT19, KRT31, KRTAP5-1, L1CAM, LAMB1, LAMC1, LAP3, LAPTM4A, LARP1, LARS1, LDB1, LDHA, LDHB, LENG8, LGALS1, LHX1, LHX8, LMBRD1, LMNB1, LMNB2, LRP1, LRPPRC, LRRC37A2, LRRN1, LTBP3, LUC7L3, LYST, MAB21L1, MADD, MAGED1, MAGED2, MAGOH, MAK, MAML3, MAP1A, MAP1B, MAP2, MAP3K1, MAP4K4, MAPK8IP1, MAPKAPK2, MARCKS, MAST1, MAST2, MAT2A, MATR3, MBD5, MCM3, MCM7, MDGA1, MDH1, MDH2, MDK, MDN1, ME2, MED13L, MFAP4, MFN2, MGP, MICAL1, MKI67, MLH1, MLH3, MMADHC, MMP2, MMP24, MNS1, MORF4L1, MPDZ, MPRIP, MRE11, MRPL3, MSH2, MSH3, MSH6, MSI1, MSRA, MT-ATP6, MT-ATP8, MT-CO1, MT-CO2, MT-CO3, MT-CYB, MT-ND1, MT-ND4, MT-ND4L, MT-ND5, MT2A, MTCH1, MTCH2, MTCL2, MTHFD1, MTSS1, MUC6, MYBL2, MYCBP2, MYCN, MYEF2, MYH10, MYH9, MYL12B, MYL6, MYLK2, MYO16, MYO1B, MYO5A, MYO6, MYO7A, MYO9B, NACA, NALF1, NAP1L1, NAP1L4, NARS1, NASP, NBAS, NBEA, NBPF1, NBPF14, NBPF15, NBPF9, NCAM1, NCAPD2, NCBP1, NCOR1, NCSTN, NDRG3, NDST3, NDUFA1, NDUFA12, NDUFA6, NDUFB1, NDUFB10, NDUFB4, NDUFB7, NDUFS2, NDUFS4, NDUFS5, NDUFS6, NDUFV1, NEFM, NELL2, NEO1, NEUROD1, NEUROD6, NFIA, NFIB, NFIX, NFKBIA, NIFK, NIPBL, NIPSNAP1, NISCH, NLGN4X, NMU, NONO, NOP10, NOP53, NOP56, NOP58, NPAT, NPDC1, NPIPA1, NPIPA5, NPIPB11, NPIPB15, NPIPB3, NPIPB4, NPIPB5, NPM1, NPR2, NR2F1, NRCAM, NRDC, NRN1, NRXN1, NRXN2, NSA2, NSD1, NSMF, NT5C3A, NT5DC2, NTNG2, NTRK1, NTRK3, NUCKS1, NUCLEOLIN, NUDC, NUP153, NUP205, NUSAP1, OAZ1, OBSCN, ODC1, OFD1, OGA, OGDH, OGT, OLA1, OLFM1, OPA1, OPTC, OR2AT4, OR4M2, OST4, OTX2, OXCT1, P4HB, PA2G4, PABPC1, PAF1, PAM, PAPSS1, PARD3, PARK7, PARL, PARP1, PAX6, PAXBP1, PBRM1, PCCA, PCDH11X, PCDHA10, PCDHA3, PCDHB10, PCDHB11, PCDHB12, PCDHB13, PCDHB14, PCDHB15, PCDHB16, PCDHB2, PCDHB3, PCDHB4, PCDHB5, PCDHB8, PCDHB9, PCDHGA3, PCDHGA4, PCDHGA6, PCGF2, PCLO, PCM1, PCNA, PCNT, PDCD4, PDE3A, PDE5A, PDHA1, PDIA3, PDLIM3, PEBP1, PEG10, PEX3, PEX6, PFDN5, PFKM, PFKP, PGK1, PGM1, PHB2, PHF3, PHGDH, PHIP, PHTF1, PI4KA, PIAS1, PICALM, PJA2, PKD1, PKD2, PKM, PLBD2, PLCB4, PLCG1, PLCH1, PLCH2, PLCL2, PLEC, PLEKHG5, PLK2, PLOD1, PLTP, PLXNA3, PLXNB2, PLXNC1, PMS1, PMS2, PNISR, PNKP, PNN, PNPLA2, PNRC1, PODXL2, POLG, POLR2A, POLR2B, POLR2J, POMP, POMT1, POU6F2, PPA1, PPFIA4, PPIA, PPIAL4G, PPIB, PPIH, PPIL4, PPP2R1A, PPP2R2C, PPP2R5B, PPP3CA, PPT1, PQBP1, PRAME, PRDM8, PRDX1, PRDX2, PRDX5, PREP, PREPL, PREX1, PRKAR1A, PRKCSH, PRKDC, PRNP, PRPF19, PRPF3, PRPF40A, PRPF6, PRPF8, PRPS1, PRRC2A, PRRC2B, PRRC2C, PSAP, PSIP1, PSMA7, PSMB1, PSMB3, PSMB4, PSMC3, PSMD2, PSMD4, PSMD8, PSPC1, PTCH1, PTCH2, PTGES3, PTMA, PTMS, PTP4A3, PTPN11, PTPN12, PTPRA, PTPRD, PTPRK, PTPRO, PTPRS, PTTG1, PUM1, PUM2, PUM3, PVALB, QRICH2, RAB18, RAB3A, RAB6A, RAB7A, RACK1, RAD21, RAD23B, RAD50, RAI1, RALGDS, RANBP2, RANBP9, RAP1GAP2, RARS1, RARS2, RASA1, RASD1, RASGEF1C, RB1, RB1CC1, RBBP8, RBM10, RBM25, RBM3, RBM39, RBM6, RBMX, RBP1, RCC2, RCOR2, RDX, REC8, RELL1, RELN, RERE, RGMB, RHOA, RHOB, RIMS1, RLF, RNASEH2A, RNASEH2B, RND3, RNF213, ROBO1, ROBO2, ROBO3, ROMO1, RPGR, RPL10, RPL10A, RPL11, RPL12, RPL13, RPL13A, RPL14, RPL15, RPL18, RPL18A, RPL19, RPL21, RPL22, RPL23, RPL23A, RPL24, RPL26, RPL27, RPL27A, RPL29, RPL3, RPL30, RPL31, RPL32, RPL34, RPL35, RPL35A, RPL36, RPL36AL, RPL37, RPL37A, RPL38, RPL39, RPL4, RPL41, RPL5, RPL6, RPL7, RPL7A, RPL8, RPL9, RPLP0, RPLP1, RPLP2, RPN2, RPS10, RPS11, RPS12, RPS13, RPS14, RPS15, RPS15A, RPS16, RPS18, RPS19, RPS2, RPS20, RPS21, RPS23, RPS24, RPS25, RPS26, RPS27, RPS27A, RPS28, RPS29, RPS3, RPS3A, RPS4X, RPS4Y1, RPS5, RPS6, RPS7, RPS8, RPS9, RPSA, RSL1D1, RTL8A, RTL8C, RTN1, RTN3, RTN4, RYR3, S100A11, SACS, SARAF, SCAF8, SCARB2, SCCPDH, SCG2, SCG5, SCN1B, SCN2A, SCN3A, SEC23B, SEC31A, SEC63, SELENON, SEMA6A, SENP6, SENP7, SERINC1, SERPINE1, SERPINF1, SERPING1, SERPINH1, SET, SETBP1, SETD2, SETD5, SETX, SEZ6L, SF1, SF3A2, SF3B1, SF3B6, SFPQ, SFRP1, SGCE, SH3GL2, SHROOM2, SHTN1, SKIC3, SLC17A7, SLC22A17, SLC25A13, SLC25A22, SLC25A3, SLC25A5, SLC25A6, SLC29A1, SLC38A2, SLC39A6, SLC44A2, SLC4A11, SLC4A7, SLC9D1, SLITRK1, SLTM, SMARCA1, SMARCA2, SMARCA4, SMARCA5, SMARCAD1, SMARCB1, SMARCC1, SMARCC2, SMC1A, SMC3, SMC4, SMS, SNAP25, SNAP91, SNCB, SND1, SNRNP200, SNRNP70, SNRPD1, SNRPD2, SNRPD3, SNRPE, SNRPF, SNRPG, SOBP, SOD1, SON, SOS1, SOX2, SOX4, SOX9, SPAG5, SPAG9, SPAST, SPDYE1, SPDYE3, SPDYE6, SPG11, SPG21, SPHKAP, SPNS2, SPOCK1, SPP1, SPTAN1, SPTBN1, SPTBN2, SRCAP, SREBF2, SRGAP2, SRGAP2B, SRGAP2C, SRI, SRP14, SRRM1, SRRM2, SRRT, SRSF1, SRSF11, SRSF5, SRSF6, SSB, SSRP1, SSTR2, ST13, STAC3, STAG2, STAM, STARD7, STAT1, STIP1, STK39, STMN1, STMN2, STMN4, STOML2, STRAP, STX1B, STXBP1, STXBP5L, SUGP2, SUMO2, SUN2, SUPT16H, SYN1, SYNCRIP, SYNE2, SYNGAP1, SYT1, SYT14, SYT4, SYT7, TAB2, TAF1, TAF15, TAF7, TALDO1, TARDBP, TARS1, TAS2R19, TAS2R30, TAS2R31, TAS2R43, TAS2R46, TAS2R5, TBC1D9, TBCA, TBCE, TCEAL4, TCEAL9, TCERG1, TCERG1L, TCF12, TCF20, TCP1, TEAD2, TEK, TENM3, TET1, TGIF2LX, TGOLN2, THOC7, THSD7A, TIA1, TIAL1, TIAM1, TINF2, TLE2, TLE5, TM9SF2, TMCO1, TMEM131L, TMEM135, TMEM145, TMEM14C, TMEM59L, TMPO, TMSB10, TMSB15A, TMSB4X, TMX2, TNP1, TNPO3, TNRC18, TOMM7, TOP1, TOP2A, TOP2B, TOPORS, TP53BP1, TPCN1, TPI1, TPM2, TPM4, TPP2, TPR, TPT1, TPX2, TRIM28, TRIM37, TRIM44, TRIO, TRMT11, TRO, TRRAP, TSC1, TSC2, TSHR, TSN, TSPYL2, TTC19, TTC21B, TTC3, TTN, TUBA1A, TUBA1B, TUBB, TUBB2A, TUBB2B, TUBB4B, TUBG1, TUFM, TUT4, TXN, TXNIP, UACA, UBA1, UBA2, UBA52, UBALD2, UBAP2L, UBB, UBC, UBE2C, UBE2E3, UBE2S, UBE2T, UBE3A, UBL5, UBQLN2, UBR3, UBR4, UBR5, UBR7, UCHL1, UGGT1, UNC13A, UNC13C, UNCX, UPF3B, UQCRB, UQCRH, URI1, USP11, USP17L2, USP17L7, USP22, USP34, USP7, USP9X, USP9Y, UTY, VAT1L, VCAN, VCL, VCP, VDAC1, VDAC3, VEZF1, VPS13B, VPS13C, VPS33B, VPS37B, VRK1, WASHC2C, WDFY3, WDR45B, WNK1, WRN, WSB1, XPA, XPO1, XRCC5, XRCC6, XRN1, XRN2, YBX1, YTHDC1, YWHAE, YWHAG, YWHAH, YWHAQ, ZBTB18, ZBTB20, ZC3H11A, ZC3H14, ZEB1, ZFP69B, ZFPM2, ZIC1, ZIC2, ZMIZ1, ZMYM2, ZMYM4, ZNF100, ZNF107, ZNF117, ZNF124, ZNF138, ZNF141, ZNF253, ZNF254, ZNF292, ZNF423, ZNF429, ZNF43, ZNF431, ZNF460, ZNF493, ZNF506, ZNF521, ZNF551, ZNF586, ZNF594, ZNF626, ZNF638, ZNF644, ZNF66, ZNF664, ZNF675, ZNF676, ZNF680, ZNF681, ZNF69, ZNF700, ZNF708, ZNF711, ZNF714, ZNF721, ZNF724, ZNF730, ZNF737, ZNF761, ZNF808, ZNF83, ZNF841, ZNF845, ZNF85, ZNF880, ZNF883, ZNF91, ZNF92, ZNF93, ZNF99, ZRANB2

Column: 41467_2024_54547_MOESM10_ESM.xlsx-MB243-Nuclei-Merged-Clone1_n
Genes (1852): AADAT, AASS, AATF, ABAT, ABCB9, ABCC4, ABI2, ABL2, ABTB2, ACACA, ACAD10, ACBD6, ACER3, ACP6, ADAM32, ADAMTS12, ADAMTS14, ADAMTS2, ADAMTS6, ADAMTS7, ADCY5, ADGRA3, ADGRB1, ADGRG6, ADGRV1, ADK, ADNP, ADPGK, ADSL, AFDN, AFF1, AFF2, AFF3, AFG2A, AGAP1, AGAP4, AGBL4, AGL, AGPAT3, AGPAT4, AGPAT5, AGTPBP1, AHCTF1, AHDC1, AHI1, AIM2, AK2, AK3, AK9, AKNAD1, AKR1A1, AKT3, ALDH1A3, ALDH7A1, ALG8, ALK, ALMS1, ANAPC10, ANAPC5, ANGPTL2, ANK2, ANKMY1, ANKRD17, ANKRD23, ANKRD26, ANKRD36, ANKRD36C, ANKS1B, ANLN, ANO4, ANP32A, ANP32E, ANTXR1, AOPEP, AP3B1, AP3B2, APBA2, APOLD1, APOOL, APPBP2, ARB2A, ARHGAP11A, ARHGAP11B, ARHGAP24, ARHGAP33, ARHGAP35, ARHGAP39, ARHGAP5, ARHGEF26, ARHGEF3, ARHGEF7, ARID2, ARID3B, ARL17B, ARL6IP4, ARMC8, ARSB, ASAP2, ASH1L, ASPH, ASPM, ASXL1, ASXL3, ATAD2, ATAD5, ATAT1, ATF1, ATF6, ATF7IP, ATF7IP2, ATG12, ATG4C, ATG7, ATL2, ATOH1, ATP11C, ATP13A3, ATP2B1, ATP6V0A2, ATPSCKMT, ATRX, AURKA, AURKB, B3GALNT2, B3GLCT, BARD1, BASP1, BAZ1A, BBS4, BBS7, BBX, BCHE, BCKDHB, BCL11A, BCLAF1, BCOR, BDH1, BDP1, BEND7, BIRC5, BIRC6, BLCAP, BLM, BLTP2, BMP2K, BMP5, BMPR1A, BMS1, BOC, BORA, BRCA1, BRCA2, BRD10, BRD2, BRD4, BRD8, BRD9, BRIP1, BRWD1, BRWD3, BSN, BTAF1, BTG3, BUB1, BUB1B, BUB3, C12orf75, C1orf21, C1orf52, C21orf58, C2orf15, C2orf69, C4orf46, C5orf34, C5orf63, C9orf85, CABIN1, CACHD1, CACNA1D, CACNA2D2, CACNG4, CADM1, CADM2, CAMKMT, CAMTA1, CAND1, CANX, CAPRIN1, CAPRIN2, CARMIL1, CARNMT1, CBFA2T2, CBR4, CBX2, CBX3, CBX5, CCAR1, CCDC12, CCDC138, CCDC14, CCDC150, CCDC171, CCDC18, CCDC34, CCDC57, CCDC66, CCDC77, CCDC88A, CCDC88C, CCDC92, CCDC93, CCNA2, CCNB1, CCNB2, CCNC, CCND1, CCND2, CCNF, CCNG2, CCNT2, CCNY, CCT2, CCT3, CCT4, CCT8, CD47, CD99L2, CDC123, CDC14B, CDC20, CDC25C, CDC27, CDC42BPA, CDC42EP4, CDC7, CDC73, CDCA2, CDCA3, CDCA8, CDH10, CDH2, CDH22, CDH7, CDIN1, CDK1, CDK12, CDK19, CDK5RAP2, CDK5RAP3, CDK6, CDKL3, CDKN3, CELF4, CENPC, CENPE, CENPF, CENPI, CENPK, CENPL, CENPO, CENPP, CENPU, CEP112, CEP128, CEP135, CEP152, CEP192, CEP290, CEP350, CEP43, CEP44, CEP55, CEP57L1, CEP70, CEP72, CEP83, CEP85, CEP89, CEP97, CEPT1, CFAP20DC, CFAP299, CFAP36, CFAP44, CFAP54, CFAP61, CFDP1, CGGBP1, CGNL1, CHCHD6, CHD1, CHD1L, CHD4, CHD6, CHD7, CHEK2, CHGA, CHN1, CHODL, CHPT1, CHST11, CHTOP, CIP2A, CIRSR, CIT, CKAP2, CKAP2L, CKAP5, CKS2, CLASP1, CLEC2D, CLINT1, CLSPN, CLVS1, CMC2, CMIP, CMPK1, CMSS1, CMTM7, CNKSR2, CNOT10, CNOT2, CNOT6, CNST, CNTLN, CNTN4, CNTRL, COG4, COL11A1, COL25A1, COL4A5, COMMD10, COP1, CORO1C, CPAMD8, CPAP, CPQ, CPS1, CPSF3, CPSF6, CRACR2A, CRADD, CRB1, CREBZF, CREM, CRHR1, CRLF1, CRMP1, CRTAP, CRYBG3, CSAD, CSE1L, CSMD1, CSNK1A1, CSNK1G3, CSNK2A1, CTDSPL, CTDSPL2, CTIF, CTNNA1, CTPS1, CUX2, CXCR4, CYFIP1, CYP2U1, CYP7B1, DAAM1, DAB1, DACH1, DAGLA, DAP, DAZAP1, DBF4, DBF4B, DCAF7, DCBLD2, DCC, DCP1B, DCP2, DCUN1D2, DDAH1, DDHD1, DDR2, DDX11, DDX17, DDX21, DDX31, DDX39A, DDX46, DDX60, DDX60L, DEK, DELE1, DEPDC1, DEPDC1B, DGCR8, DGKG, DHCR24, DHTKD1, DHX34, DHX36, DHX9, DIAPH1, DIAPH3, DIP2C, DIS3L2, DISC1, DISP1, DKC1, DKK2, DLG2, DLGAP5, DMAC2L, DMGDH, DMRTA1, DMXL1, DNA2, DNAH14, DNAH5, DNAH6, DNAI4, DNAJC1, DNAJC11, DNAJC18, DNAJC24, DNAJC6, DNAJC7, DNAJC9, DNM3, DNMT1, DPF3, DPP10, DPY19L2, DPY19L3, DPYSL3, DRC8, DROSHA, DSCAM, DTNB, DTYMK, DUT, DYRK1A, DYRK3, DZIP1, E2F3, E2F7, EBF1, EBF2, ECE1, ECHDC1, ECHDC2, ECT2, EDA, EDC3, EEFSEC, EEIG2, EFCAB7, EGFR, EID1, EIF2B3, EIF4A2, EIF4B, EIF4E, EIF4G3, ELAVL2, ELMOD3, ELP4, EMC1, EMC2, EMC8, EML4, EML5, EMSY, ENAH, ENC1, ENTPD4, EP400, EPB41, EPB41L4B, EPB41L5, EPC2, EPHA6, EPHB1, EPHB4, EPM2A, ERBIN, ERCC8, ERI3, ESPL1, ESR2, ESRRG, ETV1, EVC2, EWSR1, EXO1, EXOC2, EXOC3L1, EXOC5, EXOC6, EXOG, EXOSC2, EXTL3, EYS, EZH2, FAAH2, FAF2, FAM120AOS, FAM124A, FAM135A, FAM13A, FAM13B, FAM168B, FAM193B, FAM20B, FAM228B, FAN1, FANCA, FANCC, FANCD2, FANCI, FANCL, FANCM, FAP, FARP2, FARS2, FARSB, FBN2, FBXL17, FBXL4, FBXL5, FBXL7, FBXO21, FBXO42, FBXO5, FBXW11, FBXW2, FBXW7, FBXW8, FDFT1, FDPS, FEM1B, FER, FGF14, FGF2, FGFR1, FGGY, FHIT, FHOD3, FIRRM, FKBP10, FKTN, FLNB, FLRT2, FLVCR1, FMN2, FMNL3, FNBP4, FNDC3B, FOXJ3, FOXK2, FOXM1, FOXN4, FOXO6, FREM1, FREM2, FRMD4B, FRS2, FSD1L, FSTL4, FUBP1, FUS, FUT8, FXR1, FYCO1, FZD7, FZR1, G2E3, G3BP1, GAB1, GABRA3, GABRB3, GALNT13, GALNT2, GARNL3, GART, GAS2L3, GASK1B, GATAD2A, GCDH, GCFC2, GDAP1, GDAP2, GDI2, GEN1, GFRA1, GGCT, GGT7, GIGYF2, GINS1, GJC1, GKAP1, GLCCI1, GLCE, GLI2, GLMN, GLUL, GLYATL2, GMCL1, GMPS, GNAI3, GNG4, GOLM1, GOLPH3, GON4L, GOPC, GORASP2, GPBP1, GPBP1L1, GPC6, GPM6B, GPR135, GPR158, GPR161, GPR19, GPSM2, GRAMD1A, GRID2, GRIK1, GRIK3, GRIN2C, GRIP1, GRK3, GRK4, GRM4, GSE1, GSTCD, GTF2H2C, GTPBP4, GTSE1, H3-3A, HACD3, HACE1, HAS3, HAUS5, HAUS6, HAUS8, HDAC2, HDAC3, HDAC8, HDGFL3, HEATR1, HELLS, HELQ, HERC2, HERC4, HES6, HHAT, HHIP, HIBCH, HIVEP2, HIVEP3, HJURP, HLCS, HM13, HMBOX1, HMCN1, HMG20B, HMGB2, HMGB3, HMGCS1, HMGN1, HMGN2, HMGN3, HMMR, HNRNPA0, HNRNPA2B1, HNRNPC, HNRNPD, HNRNPDL, HNRNPF, HNRNPH1, HNRNPH3, HNRNPK, HNRNPL, HNRNPR, HNRNPU, HNRNPUL1, HOMER2, HOXD3, HP1BP3, HS2ST1, HS3ST5, HSD11B2, HSD17B11, HSD17B12, HSD17B4, HSP90B1, HSPA12A, HSPA4, HSPA5, HSPA9, HUWE1, HYCC1, HYDIN, IARS1, IARS2, IBTK, ICE1, ICE2, IFT122, IFT140, IFT172, IFT52, IFT74, IFT81, IFT88, IGF2BP3, IGFBPL1, IKBIP, IL1RAPL1, ILF3, ILRUN, IMMP1L, INCENP, INHBB, INO80E, INTS11, INTS7, INTS8, IPO11, IPO9, IQCB1, IQCH, IQGAP3, IRAK1BP1, IRS1, ITGA6, ITGB1BP1, ITGB3BP, ITGBL1, ITPK1, IVNS1ABP, JADE1, JAK1, JAKMIP2, JAM2, JARID2, JPT1, KANSL1, KANSL3, KANTR, KAT6B, KATNAL2, KBTBD2, KCNB1, KCND3, KCNG1, KCNH1, KCNIP1, KCNJ6, KCNQ2, KCNT2, KCTD3, KDM1A, KDM3B, KHDC4, KHDRBS3, KIAA0319L, KIAA0586, KIAA0825, KIAA1328, KIAA1549L, KIAA1958, KIF11, KIF14, KIF15, KIF18A, KIF18B, KIF20A, KIF20B, KIF21A, KIF22, KIF23, KIF24, KIF26A, KIF27, KIF2A, KIF2C, KIF3A, KIF4A, KIF5B, KIFC1, KLHL13, KLHL23, KMT2A, KMT5A, KNL1, KNOP1, KNSTRN, KNTC1, KPNA2, KRABD1, KYAT3, L2HGDH, L3MBTL1, L3MBTL4, LAMA2, LARP1, LARS1, LARS2, LAS1L, LATS1, LBR, LCLAT1, LCORL, LDAH, LDLRAD3, LEPR, LGR4, LHFPL2, LHFPL3, LHFPL4, LHX1, LHX8, LIFR, LIN52, LIN9, LINGO2, LIPA, LMNB1, LMNB2, LMO4, LMO7, LNPEP, LPAR1, LPGAT1, LRBA, LRIG2, LRP6, LRP8, LRPPRC, LRRC1, LRRC37A3, LRRC37B, LRRC41, LRRC49, LRRIQ1, LRRN1, LSG1, LSM14A, LSM7, LUC7L, LUC7L3, LYPLAL1, LYRM4, LYST, MACROD2, MACROH2A1, MAGI1, MAGI3, MAML1, MAMLD1, MAN1A2, MAN2A1, MAP1B, MAP2K1, MAP2K5, MAP4K3, MAP4K4, MAPK1, MAPKAPK2, MARCHF6, MARK1, MAST2, MATCAP1, MATR3, MAZ, MBNL1, MBNL3, MBTD1, MCC, MCCC2, MCM10, MCM7, MCM9, MDFIC, MDN1, MED1, MED24, MED27, MED9, MEGF8, MEIS2, MELK, METAP1D, METAP2, METTL8, METTL9, MEX3A, MFAP4, MGAM, MGLL, MGME1, MIA3, MICAL3, MID1, MIER1, MIGA1, MIPOL1, MIS18BP1, MKI67, MKRN3, MLEC, MLLT10, MLLT6, MMS22L, MNS1, MOB1A, MOB1B, MOB3B, MORC4, MORF4L2, MOV10, MPHOSPH9, MPPED2, MPRIP, MRAP2, MRPL19, MRPS25, MRPS27, MRPS34, MRPS6, MRTFB, MSH2, MSH6, MSI1, MSMO1, MSRA, MT-ND6, MTA1, MTA3, MTCL2, MTFR1, MTHFD2L, MTM1, MTMR1, MTMR12, MTMR4, MTMR7, MTNAP1, MTOR, MTREX, MTRR, MXD3, MYBL1, MYEF2, MYH10, MYO3A, MYT1L, N4BP2, NAA15, NAA16, NAA35, NAA50, NAAA, NAF1, NAIP, NALF1, NAP1L1, NAPA, NAPEPLD, NARF, NARS2, NASP, NAV2, NBPF1, NBPF12, NBPF3, NCAM1, NCAPD2, NCAPG, NCAPG2, NCAPH, NCK2, NCKAP1, NDC1, NDC80, NDE1, NDFIP1, NDST3, NDUFAF2, NDUFAF6, NEDD1, NEIL3, NEK1, NEK11, NEK7, NELFCD, NELL2, NEMP1, NEURL1B, NFATC2IP, NFATC3, NFATC4, NFIB, NGLY1, NHLRC3, NIFK, NIPA1, NIPBL, NIPSNAP2, NKTR, NLGN1, NLGN4X, NMNAT2, NMU, NNT, NOL8, NOL9, NONO, NOP58, NOPCHAP1, NOTCH2, NPHP4, NR3C2, NR6A1, NRCAM, NRDC, NREP, NRG3, NRIP2, NSD1, NSD2, NSD3, NSL1, NSUN2, NSUN6, NSUN7, NT5DC1, NTNG1, NTNG2, NTRK1, NTRK3, NUCKS1, NUDC, NUDCD1, NUDT5, NUF2, NUFIP2, NUP107, NUP153, NUP155, NUP160, NUP93, NUP98, NUSAP1, OCIAD1, ODF2, OIP5, OLA1, ONECUT2, OPA1, OPN3, ORC6, OSBPL8, OTUD3, OTUD7B, OTULIN, OXNAD1, PABIR2, PACC1, PAICS, PAIP1, PAIP2, PAK3, PAK4, PALLD, PAN3, PANK3, PARD3, PARD3B, PARM1, PARPBP, PAX6, PAXBP1, PBK, PBRM1, PBX1, PBX4, PCBD2, PCBP2, PCDH9, PCID2, PCM1, PCMTD2, PCNP, PCNX2, PDCD5, PDE1A, PDE1C, PDE3B, PDE4D, PDE7A, PDE9A, PDGFC, PDGFRB, PDIA3, PDIA5, PDPR, PDS5B, PDSS2, PDZRN3, PEX7, PFKP, PGGT1B, PGM1, PGRMC2, PHACTR1, PHACTR4, PHF19, PHF20, PHF21B, PHF8, PHIP, PI4K2B, PIAS1, PIBF1, PIF1, PIGM, PIH1D1, PIK3R3, PILRB, PIP5K1A, PIP5K1C, PKD2, PKIB, PKM, PKN2, PKNOX1, PKP4, PLAAT1, PLCH1, PLCL2, PLCXD3, PLEKHA5, PLEKHA6, PLEKHG5, PLK1, PLK4, PLPP1, PLXNC1, PNISR, PNPT1, POC1A, POC1B, PODXL2, POFUT3, POGK, POGZ, POLA1, POLDIP3, POLK, POLQ, POLR2F, POU2F1, POU6F2, PPA2, PPCDC, PPFIA1, PPFIA4, PPHLN1, PPIL2, PPM1B, PPM1E, PPM1G, PPM1K, PPP1R12A, PPP1R12B, PPP2R2A, PPP2R5C, PPP3CB, PPP4R3B, PPP5C, PRAG1, PRC1, PRDM2, PRDM5, PRELID2, PREX1, PREX2, PRIM1, PRIM2, PRIMPOL, PRKAA1, PRKAA2, PRKAG2, PRKCB, PRKCE, PRKCI, PRKD3, PRKDC, PRKG1, PRMT2, PRMT3, PROSER3, PROX1, PRPF3, PRPF38B, PRPF6, PRPSAP1, PRR11, PRR4, PRRC2A, PRTG, PSIP1, PSMD3, PSME4, PSPC1, PSRC1, PTBP2, PTCD3, PTCH1, PTCH2, PTGES3, PTPDC1, PTPN11, PTPN13, PTPRF, PTPRG, PTPRK, PTTG1, PUM1, PUM2, PUM3, PURA, PWWP2A, PXDN, PXK, PYGO1, QKI, QSER1, QSOX1, QTMAN, R3HDM1, RAB11A, RAB3C, RAB3GAP1, RABGAP1L, RACGAP1, RAD18, RAD21, RAD51AP1, RAD51B, RAD52, RAD54B, RAD54L2, RAF1, RAI14, RALB, RALGPS1, RANBP10, RANBP17, RANBP3, RANGAP1, RAP1GDS1, RARB, RASA1, RASAL2, RASGEF1B, RASGEF1C, RASSF8, RAVER2, RBBP4, RBFOX1, RBFOX3, RBL1, RBL2, RBM12B, RBM15, RBM41, RBMX, RBSN, RC3H1, RCAN3, RCC1, RCC2, RCL1, RCN1, RCOR1, RCOR3, REEP3, RERE, RERGL, REV1, RFC3, RFC4, RFLNA, RFX2, RFX3, RFX7, RFXAP, RGS12, RGS22, RHBDD1, RHEB, RHOBTB3, RHOT1, RIC1, RIC8B, RICTOR, RIF1, RILPL1, RIMS2, RIOX2, RMND5A, RNASEH2A, RND3, RNF168, RNF175, RNF2, RNF220, RNF34, RNF4, RNFT2, RNGTT, RNPC3, RNPS1, ROBO1, ROR1, RORB, RPAP2, RPF2, RPGRIP1L, RPIA, RPL10A, RPL11, RPL31, RPL37, RPL37A, RPL8, RPRD2, RPS27A, RPSA, RPTOR, RRH, RRM2, RRP1B, RSPRY1, RSRC1, RSRC2, RTKN2, RTTN, RUFY1, RUVBL1, RXRA, RYK, SAAL1, SACK1D, SACS, SAE1, SAFB, SAFB2, SAMD12, SAMD4B, SASS6, SATB2, SCAF11, SCAF4, SCAI, SCAMP5, SCAPER, SCCPDH, SCGB2B2, SCLT1, SCMH1, SCN8A, SDAD1, SDC2, SDHB, SEC22A, SEC22C, SEC24B, SEC63, SELENOI, SEMA4C, SEMA6A, SEPHS1, SEPTIN10, SERBP1, SETBP1, SETDB1, SEZ6L, SF3A2, SF3B3, SFPQ, SFRP1, SFSWAP, SFXN1, SGCD, SGO1, SGO2, SGPL1, SH3BGRL, SH3D19, SH3GL2, SH3GLB1, SH3PXD2A, SH3YL1, SHANK2, SHC3, SHPRH, SIMC1, SINHCAF, SKA2, SKA3, SKIC3, SLC11A2, SLC14A1, SLC16A1, SLC16A10, SLC19A1, SLC19A2, SLC20A1, SLC25A17, SLC25A21, SLC25A24, SLC25A33, SLC25A36, SLC25A37, SLC25A46, SLC25A48, SLC30A6, SLC33A1, SLC35A3, SLC35E2B, SLC38A10, SLC38A9, SLC39A11, SLC44A5, SLC4A4, SLC4A8, SLC6A11, SLC6A6, SLC71A2, SLC7A1, SLC8A2, SLF1, SLMAP, SLTM, SMAD5, SMARCA1, SMARCA2, SMARCA4, SMARCAD1, SMARCB1, SMARCC1, SMARCC2, SMC1A, SMC2, SMC4, SMC5, SMC6, SMG1, SMG5, SMG7, SMOC1, SMPD4, SMU1, SMYD3, SNAP25, SNAP91, SNAPC3, SNRNP200, SNRNP40, SNRNP70, SNX1, SNX2, SNX25, SNX27, SNX5, SNX7, SORCS3, SORD, SOS1, SOX13, SOX2, SP4, SPAG16, SPAG9, SPAST, SPATA6, SPC24, SPC25, SPDL1, SPECC1, SPICE1, SPIN3, SPOP, SQSTM1, SRBD1, SREK1, SRFBP1, SRGAP1, SRGAP2, SRP9, SRPK1, SRRM1, SRRM2, SRRM4, SRSF11, SRSF2, SRSF4, SRSF5, SRSF7, SS18L2, SSBP1, SSBP2, SSTR2, ST3GAL3, ST6GALNAC3, ST6GALNAC5, ST8SIA1, ST8SIA5, STAMBP, STARD13, STARD8, STARD9, STIL, STIM2, STK24, STON2, STOX1, STRBP, STRN, STT3B, STX6, STXBP4, SUDS3, SUGCT, SUGP2, SUGT1, SULF2, SUMO2, SUN2, SUPV3L1, SUSD1, SUSD4, SUV39H2, SUZ12, SYCP2L, SYMPK, SYNCRIP, SYNDIG1, SYNE2, SYNPO, SYT1, SYT14, SYT7, TACC3, TAF1, TAF15, TAF3, TAF7, TAFA2, TARBP1, TASOR, TASOR2, TBC1D1, TBC1D15, TBC1D32, TBC1D5, TBCA, TBL1XR1, TCERG1, TCERG1L, TCF20, TCF3, TCF7L2, TCTN3, TDP1, TDRD3, TEAD1, TENM3, TENT4A, TENT4B, TERF1, TET1, TET3, TEX14, TEX9, TFCP2, TFDP1, TFDP2, TGFB2, THADA, THBS4, THEM4, THOC3, THRAP3, THRB, THUMPD2, TICRR, TLK1, TM2D1, TMA16, TMCC3, TMCO1, TMED3, TMED5, TMEM108, TMEM116, TMEM131, TMEM131L, TMEM144, TMEM164, TMEM184B, TMEM185B, TMEM243, TMEM245, TMEM97, TMPO, TMSB15B, TMTC3, TMTC4, TNFRSF25, TNPO1, TNPO2, TOGARAM1, TOMM20, TOP2A, TOP2B, TOPBP1, TOR1AIP2, TOX3, TPCN1, TPD52, TPR, TPX2, TRA2B, TRAF5, TRAK1, TRAM1, TRERF1, TRHDE, TRIM27, TRIM36, TRIM44, TRIO, TRMT13, TROAP, TRPC1, TRPM3, TSC1, TSC22D2, TSEN2, TSHZ3, TSLIG1, TSN, TSNARE1, TSPAN5, TSTD2, TTBK2, TTC17, TTC27, TTC28, TTF2, TTI1, TTK, TUBGCP3, TUBGCP5, TUG1, TULP3, TULP4, TUSC3, TUT4, TXNRD3, TYW3, UBA2, UBA3, UBA6, UBASH3B, UBE2C, UBE2D2, UBE2E3, UBE2G2, UBE2I, UBE2N, UBE2QL1, UBE2S, UBE2T, UBE3A, UBE3D, UBN1, UBP1, UBTD2, UCHL5, UCK2, UGGT2, UGT8, UHMK1, UHRF2, ULK4, UNC13A, UNC13C, UNC5A, UNC5C, UNC5D, UNC79, UPF3A, UQCC1, UQCC2, URB1, URI1, USP1, USP13, USP25, USP3, USP40, USP45, USP49, USP6NL, UTP20, UVRAG, UXS1, VAPB, VCAN, VPS37B, VPS54, VRK1, VSIG10, VSTM4, VWA8, WARS2, WASF2, WASF3, WDFY3, WDPCP, WDR19, WDR27, WDR3, WDR35, WDR36, WDR37, WDR43, WDR5, WDR59, WDR62, WDR72, WEE1, WLS, WNK1, WRN, WRNIP1, WWOX, XKR9, XPNPEP3, XPO1, XPO4, XPO5, XPR1, XRCC2, XRCC5, XRCC6, XRRA1, XYLB, XYLT1, YEATS2, YIPF6, YME1L1, YTHDC2, YWHAQ, ZBTB35, ZBTB40, ZC3H11A, ZC3H4, ZC3H7A, ZC4H2, ZCCHC14, ZCCHC8, ZDHHC15, ZEB1, ZEB2, ZFC3H1, ZFP30, ZFP82, ZFR, ZFYVE16, ZFYVE9, ZGRF1, ZMIZ1, ZMYM1, ZMYND8, ZNF100, ZNF121, ZNF135, ZNF136, ZNF146, ZNF189, ZNF22, ZNF235, ZNF239, ZNF248, ZNF253, ZNF300, ZNF302, ZNF326, ZNF331, ZNF334, ZNF37A, ZNF385D, ZNF397, ZNF423, ZNF43, ZNF430, ZNF439, ZNF462, ZNF480, ZNF507, ZNF521, ZNF529, ZNF536, ZNF573, ZNF589, ZNF608, ZNF611, ZNF618, ZNF626, ZNF638, ZNF644, ZNF66, ZNF670, ZNF678, ZNF682, ZNF704, ZNF711, ZNF714, ZNF717, ZNF721, ZNF730, ZNF738, ZNF75A, ZNF790, ZNF814, ZNF85, ZNF850, ZNG1B, ZNHIT6, ZRANB3, ZSCAN18, ZXDC, ZYG11A, ZZZ3
